Source: Rummagene, which extracts columns of genes from supplementary tables. Genes are given as human symbols even where the study used another organism, and not in the table's order.

Genes (22): DUSP7, RPS6KA2, TAB1, RPS6KA5, CACNA1H, FGF8, GNA12, TAOK3, MAP3K3, ATF2, STK3, MECOM, CACNA1C, NLK, MAPK13, MAPK8IP3, CACNB2, PPP3CA, FGF9, CACNA2D4, MAPK7, NR4A1
Column: v1.xml-Table_2-Gene_Name

Paper: PMC5924587
